Source: Rummagene, which extracts columns of genes from supplementary tables. Genes are given as human symbols even where the study used another organism, and not in the table's order.

Genes (14): AHSG ALB APOA1 APOE CLU FCN3 HPX IL25 LRG1 RBP4 SERPINA1 SERPINA3 TF VTN
Column: pone.0041751.s012.doc-0-Gene_symbol
Caption: amyloid P, alpha-2-macroglobulin, fibrinogen beta chain precursor exhibited altered expressions only in VM patients (**Table S3**)  Comparison of differentially expressed serum proteins in falciparum and vivax malaria. (DOC)  Click here for additional data file

Genes (10): A1BG APOA4 CAB39 CAPN10 CFB GFAP PON1 RGS7 SRI TTR
Column: pone.0041751.s012.doc-1-Gene_symbol

Genes (11): A2M AMBP APCS C3 CP FGB GC GCLM IL37 SERPINF1 SSX2
Column: pone.0041751.s012.doc-2-Gene_symbol

Genes (10): AHSG AMBP APOE FCN3 GC IL25 LRG1 SERPINA1 SERPINA3 TF
Column: pone.0041751.s012.doc-3-Gene_symbol

Paper: PMC3415403
